Paper: PMC6472613 (part 1 of 2)
Source: Rummagene, which extracts columns of genes from supplementary tables. Genes are given as human symbols even where the study used another organism, and not in the table's order.

Column: mmc6.xlsx-Case_1_1-target_gene
Genes (65): GOLGA8F OR10G9 IL6ST PCMTD1 KIF27 ABCA4 RAD23A GPN2 WRAP53 WDR7 KRTAP4-7 NBPF10 ANKRD36C LYZL2 LTN1 AGAP2 SPOP SPP2 CFHR3 GAK GLTP VN1R4 HS6ST1 ZNFX1 SHOX OTOG PBRM1 CDH6 RHPN2 PITPNM2 EPHA2 OVOL3 RBMXL2 POM121 KRTAP3-3 PAX5 TSBP1 ARPP21 NBPF1 PTPRC NUP188 KRTAP9-9 NEU2 TXN2 FBN3 KRTAP4-11 SOD2 LINGO3 DLGAP4 AKAP8L COL14A1 PGGHG TNC TMEM169 RPE65 APBB3 OR11H12 CRACDL PTER SMARCC1 KIF21B CELA3B PSG11 TCP11L2 NBPF9

Column: mmc6.xlsx-Case_1_1-Gene_refGene
Genes (74): TCP11L2 GOLGA8T GPN2 NEU2 TMEM169 VN1R4 RBMXL2 APBB3 KLRC2 CRACDL CACNA1C RFPL3 ARPP21 FBN3 RPE65 OR51A2 WDR7 KRTAP4-7 SPOP FLG SMCO3 OR2AK2 JMJD1C SMARCC1 EPHA2 SPP2 COL14A1 HS6ST1 TBC1D26 KRTAP3-3 LYZL2 OR11H12 SLC71A1 AGAP2 SHOX WRAP53 CDH6 POM121 RAD23A OVOL3 KIF21B LINGO3 ABCA4 PCMTD1 PTPRC KRTAP9-9 GLTP OR5H1 PAX5 RHPN2 PITPNM2 NBPF1 OR10G9 ZNFX1 TNC TSBP1 OTOG PTER AKAP8L CELA3B PBRM1 NUP188 NBPF9 PSG11 GAK KIF27 CFHR3 PGGHG CTAGE6 IL6ST LTN1 KRTAP4-11 TXN2 DLGAP4

Column: mmc6.xlsx-Case_1_2-target_gene
Genes (60): CHD2 FANCD2 SPP2 CELA3B CYP4F2 TPSAB1 IGFN1 GOLGA8S DLGAP4 NBPF1 RGS22 OR10G9 WDR26 ZNF845 SPOP ATG2B PITPNM2 TUBGCP6 MAPK8IP2 OCA2 LTN1 TMEM169 KRT8 KRTAP9-2 BRD9 FBLN1 RAB41 SEMA3A LYZL2 TMEM161A NBPF14 PCDHB12 NF1 MTCL2 POTEG PRR16 ABCA4 WDR7 CCDC146 CHRFAM7A TXN2 GRM8 UTRN ZNF302 PTPRC KMT2C HS6ST1 FOXD4L1 APBB3 CFHR3 PRTG RETSAT ELF1 RHPN2 RPL5 MFAP4 BCORL1 NBPF9 SORL1 PCMTD1

Column: mmc6.xlsx-Case_1_2-Gene_refGene
Genes (76): DLGAP4 POTEG RETSAT FANCD2 APBB3 RPL5 POTEH LTN1 TMEM169 HS6ST1 KRT8 CFAP276 ZNF468 CHD2 USP17L1 ZNF845 PRR16 IGFN1 CYP4F2 RAB41 GOLGA8T SPP2 SLC71A1 NBPF1 MFAP4 PITPNM2 ROS1 CELA3B TUBGCP6 TPSAB1 KRTAP9-2 OCA2 MTCL2 PRTG SORL1 RGS22 ELF1 PCMTD1 UTRN ABCA4 SEMA3A ATG2B MAPK8IP2 LYZL2 CCDC146 OR2AK2 TXN2 TMEM161A NF1 KMT2C GOLGA8S SPOP ZNRF2 DNAH3 KLRC2 FDXACB1 GRM8 OR10G9 BRD9 PTPRC WDR7 ZNF302 FOXD4L1 FBLN1 BCORL1 PVRIG ADAM21 RHPN2 CFHR3 CHRFAM7A PCDHA9 PCDHB12 GSTM1 LILRB3 WDR26 NBPF8

Column: mmc6.xlsx-Case_1_5-target_gene
Genes (72): MCM8 FCHSD2 COX18 SLC12A4 NBPF11 USP33 TMEM201 GBP4 TRIM48 TLR4 SLC35G5 ETV3 SIDT2 ABCA1 ELP1 KRTAP9-2 PARP3 SLC7A10 ALX4 SYNE1 MCCC2 ALPG QSOX2 GOLGA8F MARF1 OR11H12 COL7A1 PHGR1 PCDH15 TMPRSS4 ZIC1 DTWD2 SIM1 AMDHD1 CABP2 RGS12 LUZP1 SPOP UBE4A FRG1 NDUFAF6 MMP27 DUOX2 BCLAF1 BRD9 CHRFAM7A ALPK3 ARHGAP23 OR52I2 ZFYVE26 CAPN13 MYBPHL LRIG3 EXD3 ITGAM LGALS9C KCNT2 MUC4 SCN9A LRP1 ADAM2 EXOC7 NBPF9 LYZL2 COL3A1 THADA RYR3 ITGBL1 TMEM175 NRBP2 HROB IKZF1

Column: mmc6.xlsx-Case_1_5-Gene_refGene
Genes (83): GIT2 DUOX2 SIM1 PARP3 SIDT2 QSOX2 ZNF587 MCM8 LGALS9C AMDHD1 COL7A1 SPOP OR52I2 ABCA1 POTEE IKZF1 POTEH ETV3 NBPF11 SLC7A10 TRIM48 SLC12A4 HROB EXD3 UBE4A LUZP1 MARF1 COL3A1 OR11H12 FCHSD2 NBPF10 MCCC2 BRD9 LRIG3 HCAR2 KCNT2 LRRC37A3 TLR4 ARHGAP23 NDUFAF6 FRG1 THADA MUC4 LRP1 OR51A2 PCDH15 BCLAF1 SLC35G5 TMEM175 NRBP2 ELP1 ZFYVE26 KRTAP9-2 COX18 ITGBL1 ALPK3 CABP2 RYR3 LYZL2 CAPN13 USP33 EXOC7 ITGAM MMP27 CHRFAM7A HRNR ALPG DTWD2 TMPRSS4 SYNE1 CD177 GOLGA8T TMEM201 RGS12 MYBPHL RNF207 SCN9A GBP4 ZIC1 PHGR1 TBC1D26 ADAM2 ALX4

Column: mmc6.xlsx-Case_1_6-target_gene
Genes (64): NDUFAF6 ITGBL1 DNAH14 SPOP AOX1 LRP1 CABP2 OR2T7 RGS12 ZIC1 NBPF1 TLR4 MUC4 BOD1 MYBPHL ZFYVE26 EXD3 CAPN13 CELA3B NRBP2 GBP4 FCHSD2 TRIM48 USP33 LGALS9C ACTR3B LYZL2 RYR3 CLEC18B SIDT2 HROB KRTAP3-3 TMEM175 MMP27 PCDH15 ABCA1 DTWD2 PCDHB11 SETD7 COL7A1 SIM1 HLA-A ALX4 MCM8 KCNT2 QSOX2 LUZP1 SRGAP2 SLC7A10 TMPRSS4 KIF27 ETV3 NBPF9 AMDHD1 SYNE1 MCCC2 BRD9 COL3A1 THADA ADAM2 DUOX2 TMEM201 ELP1 SCN9A

Column: mmc6.xlsx-Case_1_6-Gene_refGene
Genes (77): RAB6D COL3A1 NDUFAF6 CYP2A6 MMP27 QSOX2 RBM14 NRBP2 KRTAP3-3 TLR4 MUC4 RGS12 ADAM2 PCDHB11 PCDH15 ITGBL1 CELA3B LRP1 POTEE ZNF419 HROB LGALS9C GIT2 C1QTNF9 ASPH TMEM175 TMEM201 SIM1 SLC7A10 DTWD2 ABCA1 THADA MCM8 RNF207 LIME1 TUBA3D ZNF468 ZIC1 SIDT2 WASHC1 AMDHD1 ZFYVE26 DUOX2 TRIM48 DNAH14 FCHSD2 RYR3 TMPRSS4 CLEC18B SCN9A CABP2 GOLGA8T COL7A1 SPOP LYZL2 HLA-A CAPN13 ETV3 EXD3 KIF27 POTEH BOD1 BRD9 KCNT2 ACTR3B MYBPHL NBPF1 MST1 GBP4 USP33 LUZP1 PRB2 ELP1 SYNE1 AOX1 ALX4 MCCC2

Column: mmc6.xlsx-Case_2_2-target_gene
Genes (51): NBPF1 ACOT11 HS6ST1 KMT2B LRSAM1 CFAP100 SCRIB STARD9 FOXD4L1 IL3 TYW1 OR4A15 KMT2C CD8B2 CLCNKA ODAD2 OR10G4 PCDHB12 POTEH ZFTA NBPF3 LGALS7B NBPF9 ACTR3B ZNG1A ZFHX3 FA2H NBPF14 CASP5 MUC12 ANKRD36C SPOP ANKRD36 FCGBP ASAP3 SORCS1 SMR3A RP1 FNDC1 KDM6A SKIC2 RUNX3 AQP7 ANKRD36B NHLRC2 NPIPB15 FRG1 PRAMEF2 ZNF705D SPTBN1 NPIPB6

Column: mmc6.xlsx-Case_2_2-Gene_refGene
Genes (55): RP1 CLCNKA ZNG1A FNDC1 AGAP5 NBPF1 TYW1 OR4A15 D2HGDH ZFTA RUNX3 ODAD2 NCF1 FOXD4L1 PCDHB12 SORCS1 TMEM80 LRSAM1 NPIPB6 KMT2B SMR3A LGALS7B FA2H KMT2C HRNR SPOP FCGBP OR10G4 CASP5 STARD9 FRG1 AQP7 ZFHX3 CFAP100 SCRIB SPTBN1 POTEE ANKRD36B MUC12 ASPH NHLRC2 SKIC2 NBPF8 NBPF3 HS6ST1 PRAMEF2 CFHR1 KDM6A POTEH KRTAP10-6 ASAP3 IL3 ACOT11 ANKRD36 ACTR3B

Column: mmc6.xlsx-Case_2_3-target_gene
Genes (77): ZNF705B CFHR2 PTPRN2 POLR3G KLK1 SMG6 MS4A6A TMPRSS2 TRAPPC13 OR2T2 PTPRG H4C11 FAM241A PIP5K1A STAB2 CNTNAP3 ZNF354B NANOG POTEH NBPF1 NBPF9 GOLGA8Q MMP12 OBP2A ZMYM6 CPEB4 HYAL3 IFI16 NEURL1 KMT2C CALD1 MMP16 PCMTD1 PACS2 PCGF6 MUC12 PDZRN4 CTSF BMP2K PTPRF ZNF676 FGF3 SHMT2 FNDC3B ANKRD36C TRIM48 PCID2 ANKRD30A MCM9 UNC93A EML5 RGPD3 PRAMEF26 ANKRD36 ZNF385D ZBTB6 STC1 MCF2L PPP4R3A ADCY8 SPTLC1 ZNF98 ANKRD30BL EML2 DPP8 IQSEC3 PDXDC1 CYP2D7 KLHL33 JMJD1C INSIG2 ELAVL4 ZNG1A HNRNPCL2 ANKRD36B MARCO MEGF6

Column: mmc6.xlsx-Case_2_3-Gene_refGene
Genes (94): ZNF354B MMP16 KRTAP10-2 PNMA8B ELAVL4 STC1 MEGF6 CYP2D7 STAB2 PTPRG TRIM48 ZNG1A ZBTB6 ZMYM6 CPEB4 HNRNPCL2 POLR3G ADCY8 OR2T2 RGPD3 MMP12 PPP4R3A PIP5K1A ANKRD30A C1QTNF9 OBP2A BABAM1 ZNF285 ZNF468 PDZRN4 ERF SPTLC1 PCGF6 INSIG2 MS4A6A H4C11 NEURL1 MARCO FGF3 HYAL3 PCMTD1 POTEE TMPRSS2 ANKRD36 POTEH MUC12 ZNF385D FAM241A PCID2 MST1 ANKRD30BL KMT2C CNTNAP3 EML5 TARP CFHR2 HRNR ZNF98 ANKRD36B IQSEC3 C1QTNF9B MCF2L VCAN SHMT2 CTSF TRAPPC13 JMJD1C IFI16 SPEF2 ADAMTS5 PKD1L1 PTPRF FNDC3B SLC71A1 FBXW10B CALD1 MCM9 MYOM3 ARL6IP4 KLK1 KLHL33 PDXDC1 NBPF1 BMP2K NANOG ZNF676 DPP8 SMG6 PTPRN2 UNC93A AGAP5 IPO11 ZNF705B PACS2

Column: mmc6.xlsx-Case_2_4-target_gene
Genes (89): ANKRD36 COL11A1 FCGBP SLC26A6 PUF60 MYO18B CYP2D7 SCAMP2 KIF25 WDR75 GLP2R GREB1L PIH1D1 POU3F2 POTEM GLUD1 NBPF1 C22orf31 ANKRD36C OR2T33 MOXD1 DZANK1 KMT2C PRKD1 AHNAK2 ZFP36L1 ETNK1 TMEM128 ANKRD2 PLEKHG1 PIGN NBPF14 GOLGA8K SRSF9 LGALS9B FBXW9 JADE3 ITIH1 ZNF835 REC114 CDC6 ZBTB20 TMEM143 KRT6C AAGAB SLC25A14 PCMTD1 ST8SIA2 ADAMTS20 DTX2 HNRNPCL2 SLC34A1 ZNG1A MEIOB GFM2 PTH2 SHBG UBAP2L MAPKAP1 NBPF12 GCSH NBPF11 IQGAP1 METTL2A RBM22 INSIG2 TYW1 AKR1C1 ABI3BP CIBAR1 AMBN ANKS1B ABCB1 PCDH11Y MACF1 TBL1Y KIF22 MCRS1 ANKRD42 KRTAP4-3 PGLYRP2 KASH5 SPAG17 EPN1 ELL2 POLR1A CARD11 PRKDC SMR3A

Column: mmc6.xlsx-Case_2_4-Gene_refGene
Genes (98): POU3F2 TYW1 KIF22 DZANK1 PUF60 ELL2 NBPF1 POLR1A ZFP36L1 JADE3 ST8SIA2 WDR75 PTH2 PCDH11Y AHNAK2 CYP2D7 ANKRD42 SLC34A1 GAREM1 KRT6C REC114 MAPKAP1 GLUD1 GREB1L POTEM NBPF8 LGALS9B SRSF9 PIH1D1 PIGN OR2T33 IQGAP1 PRPF40B KMT2C MCRS1 ADAMTS20 GCSH RBM22 ABI3BP MYO18B DTX2 CDC6 APC MEIOB SPEF2 YIPF3 TAF1L ZNG1A ANKRD36 ETNK1 GFM2 ZNF468 ANKRD2 PIGS ANKS1B CARD11 ZNF835 UTP6 SPAG17 PRKDC ABCB1 ITIH1 MOXD1 SLC26A6 UBAP2L OS9 CHRFAM7A CIBAR1 KASH5 HNRNPCL2 SLC25A14 SHBG GOLGA8K EPN1 CACNA1C C22orf31 PGLYRP2 SMR3A AAGAB PCMTD1 NDUFV2 COL11A1 ZBTB20 KIF25 TMEM128 KRTAP4-3 MACF1 AKR1C1 PLEKHG1 TBL1Y TMEM143 FCGBP INSIG2 AMBN METTL2A GLP2R FBXW9 SCAMP2

Column: mmc6.xlsx-Case_2_5-target_gene
Genes (79): INSIG2 PGLYRP2 OR2T8 OR2T33 MC2R MUC12 LAIR2 ZNF814 PUF60 JADE3 CDH23 SLC35G5 MFSD11 AMBN CROCC FLII USP35 CDC27 AAGAB PIGN KIF17 CCDC170 PAX5 MUC4 TRANK1 RNF213 MUC19 ZP3 WDR75 GTF2H3 RESF1 SPTLC1 ANKRD36B RAB1A EPHB6 OR2F2 ABCC8 POLR1A TMEM108 GOLGA8K POTEH GREB1L SLC25A16 MACF1 B3GAT2 CELSR3 ANKRD30BL FRG1 PYGB ASIC1 UBAP2L OTUD4 SERPINB13 GFM2 FCGBP H2AZ2 ITIH1 PCDHB2 ELL2 RAP1GAP2 NBPF9 OR9G1 MOXD1 PYGL PCDH11Y SIMC1 FAT4 MCRS1 PEX1 RBM22 PRKDC CARD11 POU3F2 PRAMEF26 PCMTD1 TMEM128 GOLGA8Q NBPF11 CCDC74A

Column: mmc6.xlsx-Case_2_5-Gene_refGene
Genes (90): PUF60 MC2R SLC35G5 SLC25A16 CELSR3 ITIH1 PYGB SERPINB13 MUC12 PRPF40B OR2F2 DRD5 PEX1 GTF2H3 TAS2R46 ABTB3 GOLGA8K POTEE RAB27B OR2T8 KIF17 POLR1A SIRPB1 AAGAB TMEM128 EPHB6 H2AZ2 POU3F2 GREB1L ZP3 PGLYRP2 CCDC170 POTEH LAIR2 FRG1 MCRS1 PIGN RAP1GAP2 RNF213 PAX5 RESF1 CARD11 PCDH11Y OTUD4 MUC4 OR2T33 FLII CDH23 ZNF814 CDC27 SLC35G6 UBAP2L ZNF12 PCDHB2 MACF1 TMEM108 RAB1A ZNF468 CROCC ANKRD30BL ANKRD36B ABCC8 INSIG2 SLC25A51 PRKDC SPTLC1 ASIC1 USP35 JADE3 MUC19 HRNR FAT4 ELL2 FCGBP MOXD1 PYGL B3GAT2 RAMAC WDR75 COG1 PCMTD1 NCAPD3 CCDC183 SIMC1 MFSD11 SYT5 RBM22 GFM2 TRANK1 AMBN

Column: mmc6.xlsx-Case_2_6-target_gene
Genes (81): GOLGA8O ANKRD36B NPIPB4 AAGAB ZBTB10 MYBPC2 ZNG1A OR5BS1 GFM2 CARD11 MCF2L MACF1 CSMD3 RHPN2 NBPF9 WNK4 PUF60 KHDC4 MOXD1 CFAP54 RBM22 OTOG MKNK2 FBXW10 AKR1C1 OR2T33 GREB1L PDE8B HTR3A EIF3K MIGA2 POTEG ARHGAP11A MYO3A TMEM128 HNRNPCL2 NBPF20 PCDHB2 NBPF14 DPY19L2 SUMF1 UNC93A WDR27 MCRS1 INSIG2 PCMTD1 RAI1 ERC2 SLC35G5 ANKRD36 GBA1 GOLGA8H POTEM POU3F1 MRTFB PXDNL MUC19 FOXD4L1 OTOL1 CLCNKA OSGIN2 CROCC FCRL3 GARIN5B SEC23A UBAP2L CEACAM21 PGLYRP2 NBPF1 LGALS9B ITPRID1 KMT2C AMBN PRKDC AGAP6 MUC12 POLR1A TYW1 PCDH11Y OTOP1 ABCF2

Column: mmc6.xlsx-Case_2_6-Gene_refGene
Genes (101): AGAP6 WDR27 OSGIN2 GAREM1 ERC2 OTOP1 ZNG1A CEACAM21 MYO3A PRPF40B AAGAB ARHGAP11A RBM22 MCF2L GUCY2C AMBN NBPF1 GBA1 FCRL3 PCDH11Y CROCC POTEM SUMF1 CLCNKA ANKRD36 RAI1 KMT2C UNC93A SEC23A OR2T33 MUC12 TEN1 MKNK2 PDE8B GFM2 MACF1 PUF60 UBAP2L AKR1C1 CARD11 POU3F1 ASIC5 HRNR PRKDC POTEG POLR1A AGAP5 ZBTB10 NCF1 GOLGA8H RHPN2 FOXD4L1 SLC25A51 TMEM128 ALPP ATP10D CSMD3 FBXW10 CFL1 LILRB3 MIGA2 PXDNL GOLGA8O PCMTD1 MRTFB MYH11 ZNF285 KIR2DL1 UPK3B LGALS9B TYW1 NBPF8 ERVV-1 WNK4 BANK1 DYNC1H1 GARIN5B PCDHB2 SLC35G5 DPY19L2 NF1 INSIG2 TANC2 CFHR1 ANKRD36B ITPRID1 OTOL1 MUC19 GREB1L MOXD1 HTR3A ABCF2 KHDC4 HOXA13 EIF3K OTOG MCRS1 PGLYRP2 C1QTNF9B HNRNPCL2 MYBPC2

Column: mmc6.xlsx-Case_3_1-target_gene
Genes (70): SCN9A PLXNA4 PHGR1 CR2 YTHDC2 NOTCH4 FAM76B FOLH1 FBXO8 CD1D IKZF1 ZSWIM9 ANKRD36 HYDIN MELTF SHC3 CYP2W1 SLC37A3 LDB1 AAK1 ZIC2 IGDCC3 MAGED2 METTL13 ILDR2 KRTAP9-6 WDFY4 NANOGNB USP8 UNC93A NRCAM CNTN3 KPRP USP19 POTEM KIF16B DHX57 IGFN1 GOLGA6C RUNX3 WIZ ANKRD36C TRMO C3orf70 ANKRD30BL SLC35E2B MUC12 TIPIN BCLAF1 SETBP1 RGPD1 KMT2D DLGAP2 BMP2K LRP1B ATN1 SEH1L MCF2L SCCPDH RIN3 NBPF9 KRT6B RCN2 CGB7 NBPF1 HLA-DQB2 ALG8 TUBGCP5 SLC6A3 VCX

Column: mmc6.xlsx-Case_3_1-Gene_refGene
Genes (82): FOLH1 PLXNA4 ZNF544 BBOX1 FBXO8 ZIC2 KIF16B CGB7 RIN3 SLC37A3 TUBGCP5 LRP1B WIZ TRMO ANKRD36 GTF2IRD2 LRRC37A3 IKZF1 NOTCH4 YTHDC2 CYP2W1 CR2 NAP1L5 SETBP1 CYP2A6 KMT2D NRCAM AAK1 BCLAF1 BMP2K HYDIN DHH HSPA6 DLGAP2 POTEM WDFY4 TIPIN SCCPDH MELTF PHGR1 RCN2 METTL13 LDB1 FAM76B IGDCC3 MUC12 CNTN3 SLC35G6 SEH1L NANOGNB USP8 OR2AK2 RUNX3 HLA-DQB2 NBPF1 MCF2L VCX ANKRD30BL ZSWIM9 HRNR SHC3 MYH7 KPRP GOLGA6C USP19 SLC6A3 CD1D TAGAP CYP11B2 ILDR2 UNC93A SLC35E2B IGFN1 SCN9A MAGED2 TMEM14B TTN DHX57 ATN1 KRTAP9-6 KRT6B C3orf70

Column: mmc6.xlsx-Case_3_2-target_gene
Genes (70): ALG8 ZIC2 CGB7 IGDCC3 ATN1 RUNX3 CLEC18B BAZ2A NOTCH4 KMT2D RIN3 NRCAM PFN3 PLXNA4 BMPR2 WDR26 HYDIN MUC12 RAD23A RFPL4AL1 ACAT1 RB1 TUBGCP5 PRAMEF4 IGFN1 ANKRD36 C3orf70 NBPF10 FBXO8 SETBP1 MELTF PI4KA NBPF20 CYP2W1 FRG1 RGPD4 ANKRD30BL MAGED2 LRP1B LDB1 NBPF9 CTNS IQUB CD1D SCCPDH FAM76B WDFY4 UBL3 CD4 MT1HL1 SLC7A10 CASD1 ANKRD36C OR7G3 METTL13 CR2 PLEKHG6 FRG2 SLC6A3 IKZF1 NANOGNB HHEX PIWIL1 SQLE CCDC74B KCNJ1 FCGBP ITIH2 KPRP CSPG4

Column: mmc6.xlsx-Case_3_2-Gene_refGene
Genes (81): FBXO8 BMPR2 PFN3 MADCAM1 RIN3 MELTF PIWIL1 KCNJ1 C3orf70 LRP1B CD177 FCGBP KMT2D PRAMEF4 CD1D IGDCC3 PI4KA BBOX1 RUNX3 TTN PLXNA4 RFPL4AL1 LDB1 CSPG4 IGFN1 MUC12 CD4 WDFY4 UBL3 FRG2 SLC7A10 FAM76B RGPD4 CTNS ZIC2 METTL13 CYP11B2 SQLE BAZ2A CLEC18B OR2AK2 ALPP MYH7 SLC35G6 LRRC37A3 CASD1 MT1HL1 ACAT1 HYDIN NBPF10 ATN1 OR7G3 KPRP MAGED2 NOTCH4 CR2 SETBP1 SLC6A3 HHEX NANOGNB PLEKHG6 NAP1L5 CCDC74B CYP2W1 ANKRD30BL POTEE FRG1 CGB7 TUBGCP5 ZNF544 IKZF1 WDR26 PEX19 NRCAM SCCPDH ANKRD36 IQUB ITIH2 RB1 RAD23A TUBA3D

Column: mmc6.xlsx-Case_3_Indel-Gene_refGene; mmc6.xlsx-Case_3_Indel-Gene_ensGene; mmc6.xlsx-Case_3_Indel-Gene_knownGene
Genes (10): CHIT1 PTK2 AQP11 PPP1R3F RWDD4 LRRCC1 RPA2 PCSK5 PBRM1 CHERP

Column: mmc6.xlsx-Case_4_2-target_gene
Genes (63): ABCA8 ABCA2 STT3A KRTAP5-5 DRD1 CHST8 COL11A1 ZDHHC11 ANKRD36C CACNA1F TNXB ACTR3B NPIPB15 RGPD5 ERGIC3 PCNX3 ENO1 PSMD1 MUC16 PLCL2 OTUD7A USP32 PCMTD1 GRIA4 EDRF1 NBPF9 STX10 MS4A18 ZBTB17 TUBB8 GIGYF1 TMEM176B DNAJC9 TNFRSF25 RGPD3 GOLGA8O FANCD2 RUMY4 TRIM4 ALG9 MST1 GOLGA8T BRD9 NOVA2 DNAH3 CSH1 DDX11 FNDC1 CDK11B AQP7 ANAPC1 SLC30A9 DLG2 DNAJC5 KRTAP4-9 ASTN2 ASGR1 ARHGAP26 OR7A10 PCDHGA1 GPD1 FAT4 TPTE

Column: mmc6.xlsx-Case_4_2-Gene_refGene
Genes (68): MST1 TRIM4 BRD9 ARHGAP26 CDK11B STT3A OR7A10 GOLGA8O FNDC1 ABCA2 G6PC2 CACNA1F NOVA2 IL20RB CDC50B TNXB TNFRSF25 KRTAP10-4 DNAJC5 NBPF10 DLG2 AQP7 ANAPC1 KRTAP5-5 GPD1 REG3A ASTN2 COL11A1 ERGIC3 PSMD1 DRD1 EDRF1 ALG9 ABCA8 GOLGA8T GRIA4 DDX11 USP32 ZNF285 ZBTB17 PCMTD1 ASGR1 KRTAP4-9 SPATA31A3 PCDHGA1 ENO1 RGPD3 DNAH3 SLC30A9 ZDHHC11 CSH1 GIGYF1 OTUD7A STX10 FLRT3 ANKRD13A TUBB8 ADAM21 DNAJC9 PLCL2 FANCD2 PCNX3 TPTE CHST8 TMEM176B FAT4 ACTR3B MUC16

Column: mmc6.xlsx-Case_4_3-target_gene
Genes (72): ZNF831 NOTCH2 NCKAP1L PCMTD1 CSTA EPX CHD1 IL27 HRG ZGRF1 CNTNAP3 ITGB2 ODAD2 NRIP1 MUC12 CDC27 MYH13 TIMM23B TPTE KRTAP4-7 ADAM19 HTR4 LOC102724197 MST1 GPR37 KIF2B NEFM TEKT1 PDGFRB NBPF1 OR5K1 ANKRD36C FCGBP MUC4 NPIPB5 PRAMEF4 NF1 GOLGA8K OR10G4 RGPD3 PRAMEF12 KRT6C NHERF4 ELMO2 DNAH14 PRAMEF1 RSPH14 OR2T8 RFPL4A EVPL SLC7A3 SNX8 KLHL2 ARHGEF19 ANAPC1 KIAA1549L TIAM2 NPIPA1 RNF123 NBPF14 PAQR8 SSBP3 CYP2C19 CACNA1S H2BC12 RGPD1 AHNAK2 ZDHHC11 FBLN2 FANCD2 ZNF628 XCL2

Column: mmc6.xlsx-Case_4_3-Gene_refGene
Genes (92): IL27 OR5K1 DNAH14 SLC22A4 GOLGA8K OR51A2 FANCD2 MALRD1 GOLGA8N PAQR8 RHOXF1 HRG CYP2C19 NEFM NHERF4 MYH13 GOLGA8J PRH2 RFPL4A ELMO2 CDC27 FCGBP ZDHHC11 ITGB2 PYROXD1 PDGFRB KRT6C CSTA TIMM23B PRAMEF4 SSBP3 MUC12 PCMTD1 ODAD2 KLHL2 TUBA3D TPTE SNX8 NF1 SMARCE1 ARHGEF19 KRTAP4-7 NOTCH2 TEKT4 ZNF628 NBPF8 CNTNAP3 CACNA1S ZNF831 NRIP1 ZGRF1 OR2T8 ZNF493 TSSK1B H2BC12 NCKAP1L PRAMEF1 NPIPB5 FBLN2 KIR2DL3 CHD1 ZNF468 XCL2 EVPL TSPY4 SCAF8 RSPH14 DND1 PAX6 ANAPC1 RGPD3 MUC4 KIF2B CEP170 NBPF1 CYP4A22 TEKT1 EPX PRAMEF12 NPIPA1 STXBP2 TIAM2 GPR37 SLC7A3 NUTM2A KIAA1549L AHNAK2 MST1 HTR4 ADAM19 RNF123 OR10G4

Column: mmc6.xlsx-Case_4_5-target_gene
Genes (61): COL6A3 NBPF1 NFATC3 GRM5 IGF2R NF1 SELENOW MUC12 KCMF1 ROPN1B ZNF518B PTEN ZBTB16 GOLGA6L2 LOC102724197 SRGAP2 CLEC4F P2RY6 SPTLC1 COL5A1 OR10A7 ROBO2 ANKRD36B SMARCAD1 POLA2 KRTAP4-9 GPRC6A MTF1 ITGAX ALG6 FCGBP MNT LYZL2 TMPRSS6 CD8B2 OR2T33 NPR3 PSG4 USP32 OR2J3 CHRNB4 GCSH ARFGEF3 NPIPA1 SEC61A2 MYBPC3 MED15 CHRNA6 NOTCH4 NBPF11 ODAD2 H2BC12 CDR2L BIRC6 BMPR2 PI4KA OR2T2 PKHD1 OTOF MROH2A RUMY4
